Paper: PMC8650062 (part 2 of 2)
Source: Rummagene, which extracts columns of genes from supplementary tables. Genes are given as human symbols even where the study used another organism, and not in the table's order.

Column: Table_1.XLSX-Suppl_table_7-Unnamed_2
Caption: and WT (n = 5) animals as used for proteomics experiments (Supplementary Tables 10, **11**)  Transcriptome analysis of MIDY vs. WT pig subcutaneous adipose tissue  Click here for additional data file
Genes (1591): EZR GOT2 EMD C8G ATP5PO LPP ECM1 MTPN TPM3 RPS19 PLIN3 MAP4 ACTR3 HK1 FLNA GFUS RAB21 PCBD1 SPTBN1 SEPTIN8 STX12 COX5A CLTC SERPINF2 ALOX5AP HYI FKBP1A FABP5 PAFAH1B2 PSMA5 NDUFV3 VDAC1 GOT1 JUP PARVA BANF1 HINT2 CYB5B ITGA5 BASP1 TPM2 LZIC CHP1 TUBA1B MTCH2 RAP1A PHB2 PALLD PSMA2 PRELP ECI1 AHNAK GALK1 SDHC API5 RAB29 RUVBL2 CA2 TMPO PROC PTGFRN PRPF19 MYO1B SUCLG2 GATD3 SAR1B ACSF2 CAMK2G VAPA UQCRC2 RPS18 CES1 APEX1 PSMD6 PSAT1 LMAN2 CAPNS1 LTA4H APOA4 CCT2 LRRC59 SDHB PACSIN2 ARPC3 PRXL2A NDUFAB1 AP1G1 GMDS ASPH ATP5PF APIP CIRBP HNRNPM SLC25A6 EIF4G1 SERPINB9 ATP6V1A NIBAN1 PRKG1 DNAJA2 GMPPB SYNM PRPS2 PCOLCE SRSF1 ACSS3 ARF4 CUL3 RPL30 SERPINB1 NUCB1 ANXA2 DYNC1LI2 CDH13 PLIN4 PSPC1 PURA PHGDH TTLL12 FNTA RPL17 VDAC2 XPO5 DHX9 FARSA LGALS13 GNB4 ETFA CAPZA1 IDH2 LNPK LIPE PSMA7 HNMT RBM14 ITIH2 ATL3 DBT RDH16 VASP ACOX1 PTPA GRHPR ARPC1B RAB1B HSPD1 RPL22 RPL6 AEBP1 RPS3 DLD RAC1 SOD3 ARHGAP1 TTC38 GNA11 SGCA BGN MYH10 DHRS11 FBLN1 PECAM1 MAP2K2 AGRN CDS2 NDUFS4 ACOT9 KYAT3 PROCR LGALS1 CFL2 DAG1 RAB5C NGLY1 AP2M1 CNPY4 GORASP2 PGRMC2 NIT2 PSMD13 HDGF PRPSAP1 EPHX1 DDX17 CAMK2D HSPA4 MAN2B1 AP2B1 AFM TMED9 PMM2 FKBP9 AFG3L2 PSMD1 TOM1 TPI1 CAND1 CFH LMNB2 FCGRT MAT2A UBA1 STOM SYNCRIP CCT5 RPL4 DMD UAP1L1 EEF1D NDRG2 GNPDA1 SCARB2 RPL23A MFAP4 CNRIP1 ACADSB SEPTIN11 BPNT1 MGST3 CRIP2 SSB HPX NAXE S100A13 COL1A2 RPL12 ISOC1 SH3GLB1 VPS26A LONP1 RBBP4 SNTB2 GLUD1 VCL GNAI1 SERPING1 RAB11B UBE2V1 CD36 GNB2 PLXDC2 H1-2 LAMC1 PSMD8 AKR1A1 HSD17B14 PGK1 RPL7 NID1 MCCC2 ACADM GARS1 RPL38 CRYAB EIF5 OSTF1 PTGIS COX4I1 KANK2 PGM3 RPS6 TWF1 TUBB4B LGALS3 RPL37A FH LETM1 CAPN1 TBCE CMTM6 NIPSNAP2 SYNPO2 ENO3 ALDH9A1 SF3B3 RPS4X CBR3 C1QA NAPRT PPP1CA NAGK ITIH5 PSMD7 ATP2A2 ALDH7A1 NUDT5 CA1 RPS23 NPM1 HSPB6 EIF3K PCMT1 ITIH1 PRKACA CRYZ PITHD1 PGM5 SNX6 DENND10 CST3 PPP1R1B CNP SEC63 PDIA4 ACSL1 RPS3A FETUB LPL DYSF LIMCH1 TJP1 SULT1A3 ENOPH1 RRAS RPS13 LXN DPP7 BCAP31 DDX3X PTP4A2 AACS RPS17 PPCS ARCN1 DUSP3 ACO1 EPB41L3 PSME2 PLPP3 NAPA APMAP TIMM50 TARDBP ATP2B4 S100A10 PIR NAALAD2 ASPA ETHE1 GPD2 RER1 CRYM NAXD HNRNPH1 WDR1 MAL2 CNDP2 LGMN DDB1 HP HINT1 HYOU1 DAD1 SLC25A3 RENBP ALDH1L2 ASPN PICALM AHCY SND1 TPP1 CTNNB1 SLC25A24 FECH BIN1 UBE2M TMEM245 LAMP1 ACTR2 RPL13 LAMA2 SRI HMGB1 SCAMP2 SUGT1 PEA15 PSPH PDLIM1 TCP1 RPL3 GET3 SLC25A1 SDHA FKBP8 EIF4A1 HSPA8 CSRP1 LMNA PRKAR1A DDX6 SGCD PRDX4 CTNNA1 DPT SPARC SLC25A4 ACADL VCAN RPN2 COX6B1 IKBIP MRC1 PSMD12 EPHX2 PARVB SH3BGRL CSE1L NCLN MGST1 GPD1 DDX19A BST1 CLTA MLEC PCCB COL18A1 EFTUD2 PSME1 RHOA PDHB SARS1 SCFD1 RPL27 ASAH1 CLTB IGFBP6 PAFAH1B3 BCAM EHD2 ATP6V1C1 SFXN1 DDO ITGAV RTN3 TTN PPIL3 TXNIP SCRN3 ATIC PLVAP NAP1L1 PTBP1 SLC1A5 FBLN2 NANS RPS12 EPRS1 MSN ATL2 PGM1 EPB41L2 PALMD QSOX1 TUBA1A FAM114A1 FKBP4 TFG PLP2 PSMC6 CMBL DDAH2 ECHS1 PGAM1 SUCLG1 CACYBP YWHAG VARS1 PSMB3 UGT1A6 RPL15 SERPINA6 RPS5 RAB10 G6PD SNX1 PRKACB APOH ANK1 CORO1C SMC1A RBP4 SORBS2 GDI2 TRIP10 CREG1 COX6C LDHA CCT7 KPNA3 RGCC ACTL6A SLC3A2 FGG ETF1 DSTN BCKDHA VWF PLS3 TNS1 PSMC2 FCN2 RDH5 REEP5 TMEM43 JCHAIN PROS1 OGDH LANCL1 HAGH HDHD2 LRRN4CL ALB FARSB APOC3 DPYSL2 ARPC2 GSTO1 TMED7 CD109 ORM1 PSMB5 SAR1A RSU1 PLSCR3 GNA13 TPT1 ACP1 ACTB RPIA GNG2 HRG ADHFE1 CTTN ACE RAB2A MYO1C THRSP AMDHD2 KTN1 IAH1 KPNA4 UBE2K GPX1 RDH11 PSMA3 UBE2I RTRAF EEF2 TXNDC17 UGGT1 ARF3 EIF3F GLOD4 PGLS CA4 SPTB GPS1 CTNND1 TMEM33 F13A1 SEC24D UBE2D2 PSMA4 CYB5A ERP44 OXCT1 NDUFB9 ATP2A1 GMFB HEXA TXNDC5 RHOG RPL18A ARL8A ERH CRLF3 MRC2 RPL26L1 SSR4 ATP5MF FUCA2 ARL6IP5 F2 RPL10 RPS9 ACAT1 ZYX PPP2CB TAGLN RPL24 CRKL PLIN1 ILF2 CLASP1 RAB18 MTAP SUN2 OTUB1 PCCA DDX39B STOML2 KCTD12 RALA DCPS TPM1 GANAB NUCLEOLIN MCAM ALDH6A1 LIMS2 APOB SEC61A1 COL4A2 PZP EIF3A DCTN4 NPEPL1 NHERF2 RAB14 ANO10 GPC6 ALDH3A2 FGB CD163 ENO1 PTK2 AUH CALR EEF1A1 ATP6V1B2 RARS1 OXSR1 KPNB1 IDH3A PBXIP1 STAT5B COPZ2 ABHD5 ALDOA ACY1 PPA1 PSMD14 SEPTIN2 ADH5 PFKL ANXA7 MYL9 FOLR2 ATP6V1F PPL SHMT1 XPNPEP1 MRAS PFKM PC PSMC3 DNAJA1 GSR SF3B1 HNRNPK MAT2B RPL5 LDHB CAV1 CTSZ MACROH2A1 TECR ADIRF CAPG YWHAB RNF114 PON1 LASP1 DNPEP NDUFS1 LAMB2 ATP5MG DERL1 OPTN HSPA9 ALDH1A1 SPR TWF2 TF PDCD5 YKT6 PDCD6 UQCRC1 APPL1 EIF3J VDAC3 TST CD47 MMP2 RPS26 DCTN2 CHMP3 RAB5A DBNL PREP LNPEP ETFDH FLOT1 POFUT1 AP3D1 F9 FERMT2 FABP4 THNSL2 PCBP1 STRAP FGGY ITIH4 PRKAR2B GLIPR2 ARHGDIA HMGB2 ENOSF1 ARHGDIB ATP5F1A MAPRE1 UFM1 APOF CS YWHAH SNRPD3 TUBB DCTN3 MYH14 IST1 PDLIM5 AK1 UBE2N CACNA2D1 ESYT2 CALM2 CAST TPPP3 ENPP1 TPD52 PPP2R5A SAT2 TMX3 C1QC PDIA3 SGTA RRAS2 LRP1 ECHDC1 SNAP23 IVD GPX4 SEPTIN7 ETFB NUDT9 RPS8 IMPA1 TMBIM6 NDUFA2 PALM2AKAP2 RPL19 PSMB6 GALM NDUFB10 NPR1 PSMC1 ATP6V1G1 RPL10A ADD1 C1QBP C4A YARS1 RPS16 PTPN11 HSD11B1 AKR1B1 HSPH1 GUCY1B1 AIMP1 CP DDOST NES PARP1 STAT3 HARS1 MAPK3 RAN SNRPA FBP2 PDXK SELENBP1 RBMX PPID LRPAP1 CZIB LAMP2 TPD52L2 SNX3 NSFL1C CAVIN3 SERPINH1 THOP1 HNRNPUL2 XPO1 TBCA PTGR1 AK2 INPP1 TLN2 PSMB1 RCN2 CD58 GLRX3 RPSA RPL18 AHCYL1 H6PD COMMD2 VAPB PGD PIP4K2A ELOB NEK9 MIEN1 LAMB1 AHNAK2 CCDC22 VAT1 TOMM70 GLG1 TMOD3 AIP LAMTOR3 HNRNPDL COTL1 COPS7A CLIC1 RCN1 AK3 AIFM1 VPS25 YWHAQ DNM2 EFEMP1 PAPLN DCN PSMD2 CPT2 HRAS ERLIN2 FGA MESD RANBP1 COQ9 EFHD2 KLC1 SH3BGRL3 AKR1C4 HSPG2 NIBAN2 LAYN PSMD5 S100A14 RPS7 SLC16A1 RPS2 ATP5ME SLC25A10 NID2 SACM1L RCN3 AKAP12 AP2A1 CFB CNN2 TMX1 NUP93 ATP1A1 HDAC10 SYPL1 ARPC4 ENTPD1 KNG1 SETD7 GMPR2 TAGLN2 IDH3B DYNC1I2 C3 MSRA ECHDC2 CHMP4B TXNRD1 PARK7 PRKCSH CLIC2 PRDX2 SRP68 RAB6A OGN PLCD1 SORD RPS21 RDX AHSG SUCLA2 DHRS4 UBE2L3 PM20D1 TALDO1 FAP ACTN4 DEK ALDH2 NDUFV1 BDH2 BSG TKFC UFL1 PHB1 THY1 CKAP4 PTMA PDLIM7 PSMA6 PSAP LAMA4 APLP2 PRPS1 NUCB2 HNRNPL C1S RPL14 GPD1L GNG10 DYNC1H1 RPL9 MYH11 TTR ANPEP APOE ADIPOQ MDH1 GRPEL1 SSR1 HSP90B1 HSD17B4 CANX NDUFA10 SPTAN1 C7 TNXB ATP5PD NUMA1 DPYSL3 SLC44A2 ADK VBP1 SGCG RTN4 PA2G4 CNN1 ANKFY1 ATE1 FKBP2 HEBP1 MRI1 PLTP CYGB IMMT SMS FBLN5 RNASE4 PEF1 MYOC L3HYPDH ITGA6 NPTN S100A16 CYP20A1 PPIA MGLL MAOA KARS1 TBCD HBB MTHFD1 ITGA7 COL6A2 FABP3 MYH9 CAVIN2 FLII CAPZB COL12A1 RHEB VPS29 PDHX LAMTOR1 FHL1 APRT PYGL UGP2 ACTA2 ITGA1 AGPAT1 PPIB HNRNPR PTER VIM COPB2 GLUL SPTA1 ACAA2 FXR1 SLC25A11 RNPEP PSMC4 TXN ME1 SERPINA7 ALDOC RTCB TXNL1 CAT PAK2 SNRPD2 PAFAH1B1 SLC25A5 HSPA12A MYH4 ESYT1 SGCB RPRD1B FSCN1 COL1A1 CSAD AK4 APOA2 DHDH CUTA RACK1 COPS2 PALM ADSL MATR3 IDH3G CSPG4 NDUFS3 CAP1 SPCS3 TGM2 RYR1 PEPD QARS1 NARS1 NDUFS5 FN1 COL14A1 COL19A1 KLKB1 SFPQ CTSD LRRC47 USO1 ATOX1 SELENOF SNCG COMMD3 EEF1E1 EGFR GNAQ UGDH CD81 MYADM AIFM2 CMPK1 CDK5RAP3 LRRC57 PLG SERBP1 NDUFA9 TNPO1 GNAI2 HSPE1 CD46 MAPK1 NDUFS2 LANCL2 HNRNPA2B1 GLRX CNPY2 RNH1 ACACA LMOD1 EIF2S1 CCDC93 GFPT1 S100B ASL HADHA LIMS1 EIF6 MDH2 CCDC69 HIBCH ACSS2 ANXA8 CRK VTA1 VAMP3 PLEC ITGB4 GRB2 ANP32A DBN1 CLU COPA UTRN NQO2 ERGIC1 RPLP1 HEBP2 ACO2 SORBS1 COX5B COPS3 PRPSAP2 HNRNPD TES LSS F11R FAH HLCS GBE1 RPS11 LIN7C VPS26C ESD MPC2 ANXA6 SNX2 UPP1 C4BPA CD59 RPN1 COL6A3 MYLK VPS35 AP2A2 MYL6 SEC23A RPS20 PKM RPL13A BPHL A1BG KIF5B ITGB1 SNRPD1 ROCK2 IGBP1 YBX1 GDI1 FLOT2 CFL1 OLFML1 WRN TGFB1I1 EEF1G MYDGF DPM3 ABHD14B VCP BLMH ARL1 USP5 C2 CTSA GYG2 OLFML3 CD14 TINAGL1 HNRNPF EIF4A3 ANO6 NME2 PEX19 AMBP PRDX3 MPDU1 ACAA1 DECR1 QDPR SOD2 CAPZA2 CYSTM1 CAB39 MTX2 CSTB TSN PPM1F ADRM1 APOA1 HDLBP CYC1 PSMD9 AARS1 NME1 RPLP2 EIF5A YWHAZ ACLY GNB1 BCAT2 KRAS RPS10 ATG7 NPEPPS COPB1 FMOD HSDL2 SERPIND1 PSMD4 WARS1 LSM8 TUBB6 HNRNPAB RPS27A PRDX5 CDC37 HADHB CCT6A RPL27A ACTN1 PYCR3 GLO1 HIP1 POR PGRMC1 NXN ACADVL MAPRE2 THBS4 SH3GLB2 COPS4 RAP2B RAB7A CDV3 DIAPH1 DCTN1 ERO1A MANF ALDH16A1 A2M IQGAP2 MARCKS STK39 TMSB4X DLAT FLNC BZW1 FNDC1 DNM1L STBD1 EHBP1 PNPLA2 TFAM HSPB1 SERPINC1 EIF3L CD276 STX7 SQOR P4HB NAPG STT3A FKBP3 ATP5F1C H1-5 CA5B DYNLRB1 CAV2 MYOF ECHDC3 HSPA6 PODN AKR7A2 FSTL1 RAD23B NUTF2 OLA1 IQGAP1 CFD GFPT2 SBDS RUFY1 VWA1 UCHL1 ACOT6 COPS6 COXFA4 NDUFA6 RPL35 SKIC8 PFN2 FUS S100A6 AOX1 FBN1 UQCRB CAPN2 TUBA4A PI16 JAK1 DCXR MMUT PITPNB PCYOX1 CNN3 RPS27L FOLR3 CD93 USP14 MVP COL6A6 ACADS ARMC10 DBI IDH1 PSMB2 CISD2 TOLLIP PEBP1 GNAS FAAH RUVBL1 PPP2R2A ANXA11 LAP3 DARS1 TAX1BP3 CALD1 PON3 AAMDC ANXA4 HSD17B12 ABI3BP ARPC1A DPM1 CFI VPS4B NQO1 GPT EHD1 TM9SF3 SOD1 MGAM C5 PFKP HSD17B10 SNX17 SKP1 IPO5 RPS14 CKB GYS1 ASRGL1 NAP1L4 PPP2R1A DNAJB1 ADPRS OSBP LOXL2 CAVIN1 PSMC5 COPG1 TMED1 HACD3 GBP1 C8A CPNE3 SET NDUFS6 CRYL1 MYO6 ANXA1 SLC4A1 LAMA5 SDCBP BOLA2B PLPBP ABLIM1 LYPLA1 CYFIP1 PRDX1 CORO1B ATP5F1B NDUFB4 VKORC1L1 PDIA6 TRA2B DLST EMILIN1 ARL3 AKT2 HNRNPA3 GNAI3 FASN HIBADH SERPINA1 GBA1 TRARG1 PCBP2 TPM4 RRBP1 SRPRB COL15A1 RRAGD PRAF2 STT3B SCP2 ILF3 EIF3E PFDN2 DHRS7 DDX1 GIMAP4 ACTR1A HP1BP3 HNRNPC ST13 GPX3 NDUFC2 CDC42 PGM2 FDPS RIDA OAT ARPC5 SLC2A4 DNASE1L1 HSP90AA1 TRIM25 LCP1 APEH GSS CPB2 ADI1 NHLRC2 C1QB GSTZ1 NDUFA13 SRSF7 GOLIM4 SRSF6 TKT ANXA5 PRDX6 GNG11 SDR16C5 YWHAE RPE ISOC2 FKBP11 RETSAT DYNLL2 EHD4 ERP29 VTN TLN1 EML2 GHITM SNTB1 CCT3 GPC1 SEPTIN9 CCT8 IPO7 EEF1B2 NNT DAB2 LMNB1 HADH UMPS RPL7A RPS25 DAZAP1 UBQLN2 EIF2S3 HK2 HSP90AB1 OPA1 PTRH2 PPP1R7 HSPA12B HSPA5 RAB8A SNX5 ALDH1L1 BLVRB ADD3 POSTN CLIC4 P4HA1 HPRT1 RABEP1 S100A1 SEC13 PSMA1 SNRPN SEC31A STIP1 RBPMS ATP5PB CYBRD1 PSMB4 MFAP5 ACAT2 FBP1 GALK2 FIS1 DHRS1 ALAD SLC25A13 AP1B1 PDIA5 CD5L ATP5F1D AGT PDHA1 CA3 NDUFA8 PON2 PSMD3 ALDH4A1 SERPINF1 LHPP CDH5 PRKAR2A PDCD6IP CLEC3B PAICS ELAVL1 SIRT2 TMED10 C9 NDUFV2 PABPC1 EIF4A2 DES LRG1 COMT CCT4 AZGP1 KDSR MCCC1 KHSRP CALU APP SCCPDH STAT1 TUFM HSPA2 RBKS ECH1 CYP4V2 SFXN3 MMRN2 PXDN TGFBI FLNB EPB41 PSMD11 IFI30 SHMT2 ILK HNRNPA1 GAPDH RPL11 CARHSP1 SNX12 PPP1CB COL4A1 SMYD5 NDRG1 GC RAB5B UAP1 RPLP0 CTSB
